Gene lists read by software from the paper's tables and supplementary files (Rummagene). Names were converted to human gene symbols, whatever the organism studied; row order is not kept.

Genes (13): ALDOC, PGAM2, PKM, ENO2, ENO1, TPI1, PFKL, ALPL, LDHA, LDHB, IMPA1, MDH1, PFKM
Column: jpm-15-00584.nxml-Table_2-ID

Paper: PMC12734324
